Paper: PMC7878863
Source: Rummagene, which extracts columns of genes from supplementary tables. Genes are given as human symbols even where the study used another organism, and not in the table's order.

Column: 41598_2021_83169_MOESM2_ESM.xlsx-Hoja1-Unnamed_2
Caption: subjected to label-free quantitative proteomics. We detected 246 potential interactors of SPANX-A (Supplementary Table **S1**)  Supplementary Information 2
Genes (244): ACOT7, ACTG1, ADRM1, AHCY, ALDH18A1, ALDH1A3, ANGPTL2, ANXA2, ARG1, ARGLU1, ATAD3B, ATP5F1A, ATP5F1B, ATP5F1C, AURKAIP1, AZGP1, BRIX1, C1orf35, CALML5, CAPZA2, CASP14, CCDC25, CCT2, CCT3, CCT4, CCT5, CCT7, CFL1, CHD3, DAZAP1, DCD, DDX3X, DDX5, DHX9, DNAJB6, DNAJC10, DSC1, DSG1, DSP, EBNA1BP2, EEF1G, EEF2, EIF4A1, EIF4A3, EML5, ENO1, ERP44, FAU, FBL, FLNA, FN1, FSCN1, FTH1, GANAB, GAPDH, GNL3, H1-0, H1-4, H1-5, H2AC14, H2BC13, H3C15, H4C1, HADHB, HERC5, HINT1, HNRNPA0, HNRNPA1, HNRNPA2B1, HNRNPA3, HNRNPD, HNRNPDL, HNRNPF, HNRNPH1, HNRNPH2, HNRNPH3, HNRNPK, HNRNPL, HNRNPM, HNRNPU, HNRNPUL2, HSD17B4, HSP90AB1, HSPA8, HSPB1, HSPD1, IGF2BP1, IMPDH2, JUP, KHDRBS1, KPRP, KRT1, KRT2, KRT9, LCN1, LGALS1, LGALS3BP, LMNA, LRP4, LTF, LYZ, MAPK1, MATR3, MIF, NAMPT, NCCRP1, NONO, NSA2, PCBP1, PCBP2, PCMT1, PCNA, PDHA1, PDHB, PDIA6, PFAS, PHGDH, PKM, POF1B, PPIA, PPP2CA, PPP2CB, PRDX1, PRDX2, PSMC4, PSMC5, PYGB, RAB13, RACK1, RAN, RBM14, RBM39, RP9, RPL10, RPL11, RPL12, RPL13, RPL13A, RPL14, RPL15, RPL17, RPL18, RPL18A, RPL19, RPL21, RPL22, RPL23, RPL23A, RPL24, RPL26, RPL27, RPL27A, RPL28, RPL29, RPL3, RPL30, RPL32, RPL34, RPL35, RPL35A, RPL36, RPL36AL, RPL37, RPL37A, RPL38, RPL4, RPL5, RPL6, RPL7, RPL7A, RPL8, RPL9, RPS11, RPS12, RPS13, RPS14, RPS15A, RPS16, RPS17, RPS18, RPS2, RPS20, RPS23, RPS24, RPS25, RPS26, RPS27, RPS27A, RPS3, RPS3A, RPS4X, RPS5, RPS6, RPS8, RPS9, RPSA, RSL1D1, RTCB, RUVBL1, RUVBL2, S100A11, S100A16, S100A6, S100A8, S100A9, SBSN, SERBP1, SERPINB3, SERPINH1, SFN, SFXN1, SLC25A1, SLC25A5, SLC25A6, SMS, SNRPA1, SPANXA1, SQSTM1, SREK1IP1, SRSF3, SRSF6, SUCLG1, SURF6, TARDBP, TCOF1, TCP1, TGM1, TGM3, TRIM32, TRIOBP, TSG101, TUBA1B, TUBB, TUBB3, TUBB4B, TUBB6, TUFM, TXN, UACA, UQCRC2, VIM, WARS1, ZCCHC17, ZYX

Column: 41598_2021_83169_MOESM3_ESM.xlsx-RNA_Related_Processes-Unnamed_1
Caption: putative SPANX-A proteins are involved, we checked them in the UniProt database (Supplementary Table **S2**)  Supplementary Information 3
Genes (37): C1orf35, CCDC25, DDX5, DHX9, EBNA1BP2, EIF4A3, FBL, HINT1, HNRNPA0, HNRNPA1, HNRNPA2B1, HNRNPA3, HNRNPD, HNRNPDL, HNRNPF, HNRNPH1, HNRNPH2, HNRNPH3, HNRNPK, HNRNPL, HNRNPM, HNRNPU, HNRNPUL2, IGF2BP1, KHDRBS1, LMNA, MATR3, NONO, RBM14, RBM39, RTCB, SERBP1, SNRPA1, SRSF3, SURF6, TARDBP, ZCCHC17

Column: 41598_2021_83169_MOESM3_ESM.xlsx-Protein_Transl_Folding_Degra-Unnamed_1
Caption: putative SPANX-A proteins are involved, we checked them in the UniProt database (Supplementary Table **S2**)  Supplementary Information 3
Genes (83): ADRM1, CCT2, CCT3, CCT4, CCT5, CCT7, DNAJC10, ERP44, FAU, HSP90AB1, HSPA8, HSPB1, HSPD1, PCMT1, PDIA6, PPIA, PSMC4, PSMC5, RAB13, RAN, RPL10, RPL11, RPL12, RPL13, RPL13A, RPL14, RPL15, RPL17, RPL18, RPL18A, RPL19, RPL21, RPL22, RPL23, RPL23A, RPL24, RPL26, RPL27, RPL27A, RPL28, RPL29, RPL3, RPL30, RPL32, RPL34, RPL35, RPL35A, RPL36, RPL37, RPL37A, RPL38, RPL4, RPL5, RPL6, RPL7, RPL7A, RPL8, RPL9, RPS11, RPS12, RPS13, RPS14, RPS15A, RPS16, RPS17, RPS18, RPS2, RPS20, RPS23, RPS24, RPS25, RPS27A, RPS3, RPS3A, RPS5, RPS6, RPS8, RPS9, RPSA, TCP1, TRIM32, TSG101, TUFM

Column: 41598_2021_83169_MOESM3_ESM.xlsx-Cell_Structure-Unnamed_1
Caption: putative SPANX-A proteins are involved, we checked them in the UniProt database (Supplementary Table **S2**)  Supplementary Information 3
Genes (15): ACTG1, CFL1, EML5, FSCN1, GAPDH, KRT1, KRT2, KRT9, POF1B, TRIOBP, TUBB, TUBB3, TUBB4B, TUBB6, VIM

Column: 41598_2021_83169_MOESM3_ESM.xlsx-Cell_Metabolism-Unnamed_1
Caption: putative SPANX-A proteins are involved, we checked them in the UniProt database (Supplementary Table **S2**)  Supplementary Information 3
Genes (18): ACOT7, ALDH18A1, ARG1, ENO1, GANAB, HADHB, HSD17B4, NAMPT, PDHA1, PDHB, PFAS, PHGDH, PKM, PYGB, SLC25A1, SUCLG1, TXN, UQCRC2

Column: 41598_2021_83169_MOESM3_ESM.xlsx-Cell_Survival-Unnamed_1
Caption: putative SPANX-A proteins are involved, we checked them in the UniProt database (Supplementary Table **S2**)  Supplementary Information 3
Genes (14): CALML5, DSC1, DSG1, FN1, IMPDH2, LGALS1, LGALS3BP, MAPK1, NCCRP1, PRDX2, S100A11, SREK1IP1, TGM1, ZYX

Column: 41598_2021_83169_MOESM3_ESM.xlsx-Other_Processes-Unnamed_1
Caption: putative SPANX-A proteins are involved, we checked them in the UniProt database (Supplementary Table **S2**)  Supplementary Information 3
Genes (51): AHCY, ALDH1A3, ANGPTL2, ARGLU1, ATP5F1A, ATP5F1B, ATP5F1C, AURKAIP1, AZGP1, BRIX1, CASP14, DAZAP1, DCD, DSP, EEF1G, EEF2, FTH1, GNL3, HERC5, JUP, KPRP, LCN1, LRP4, LTF, LYZ, MIF, NSA2, PCBP1, PPP2CA, PPP2CB, PRDX1, RACK1, RP9, RSL1D1, RUVBL1, S100A16, S100A6, S100A8, S100A9, SBSN, SERPINB3, SERPINH1, SFN, SFXN1, SLC25A5, SMS, SQSTM1, TCOF1, TGM3, UACA, WARS1
